Gene lists read by software from the paper's tables and supplementary files (Rummagene). Names were converted to human gene symbols, whatever the organism studied; row order is not kept.

Genes (56): KCNK6 CCR4 TXK TNFRSF13C DAPK2 MFAP5 DNAJC5B MATK CCDC141 CRTAM CRIP1 ITGAX CLNK TMEM156 GALNT6 HSH2D ACSL6 ELN CYTIP AKNA BCL2L14 CCL5 POU2AF1 VSIG1 MLANA LIPG IL12RB2 LYZ SPEG MPP7 ATP1A3 TLR10 COMP ADAMTSL3 WNT7B IKZF3 IDO2 ZC3H12D RCSD1 LY75 SH2D3A TMEM130 TNFRSF25 MAPK13 TTC39A FRMPD1 GSDMA ENPP6 SIDT1 PIM2 HOPX CD2 FLT3LG KLRD1 ALDH2 CCDC69
Column: mmc4.xlsx-TCGA_clustering_driver_genes-symb
Caption: clusters of TCGA samples, and ranked them by adjusted p values with Benjamini-Hochberg procedure (**Table S3**)  Table S3. Related to Figure 6 Mel TCGA clustering driver

Genes (10): IKZF3 HSH2D CCR4 CD2 CCL5 CYTIP CCDC69 CRTAM KLRD1 LY75
Column: mmc4.xlsx-Top_10_survival_driver_genes-Gene
Caption: clusters of TCGA samples, and ranked them by adjusted p values with Benjamini-Hochberg procedure (**Table S3**)  Table S3. Related to Figure 6 Mel TCGA clustering driver

Genes (241): FLT1 FTL HPGDS SCIMP CYBA IHO1 HS3ST3B1 IRAG1 CDH11 COX4I2 RGS4 HS3ST2 PRAM1 SH3RF3 MMP9 NPB CD37 SPI1 VSIG4 LAIR1 TREM2 HCST NLRP3 MNDA CD84 TLR7 PDGFB CDH13 LAPTM5 MS4A14 LILRB1 C1QB SLC2A5 IL2RB GAB3 ATP6V1G2 MS4A7 CD300A CYRIA ABCG5 ITGA2B IFI30 AMPD3 GOLGA8M INHBB DLST LILRB5 ABCB6 PIK3R5 DPYD PCDHGA11 CLEC7A C1QC CAMK1D CLEC12A MT1H LILRB4 PMEL MSR1 ADORA3 HSPA6 FNBP1 TNFRSF1B SLIT2 ST8SIA4 POU6F1 GAL3ST1 CD163 FAM20A CASQ1 BLNK AOAH ZFP36 CD4 HK3 SLCO2B1 C12orf60 SAMSN1 DOCK8 DLL1 SAMD3 EXOC3L4 FGF11 NCF4 SIGLEC7 MANSC1 DNAAF11 KLHDC7B P2RY13 ZNF30 AXL CRLF1 CCL8 ZMYND15 PIERCE1 THBD LYN HAVCR2 ADAMDEC1 FOXRED2 HAMP SLC11A1 CMKLR1 PTAFR WSB1 FPR2 RNASE2 PTGER2 RGN IL18 ACE TMEM176B OSCAR NAIP CIITA DSC2 CCL5 IL20RB COLQ TIGD1 DLX4 PLVAP SPMAP2L DAPP1 MXRA5 PTGER4 C1QA TBC1D3B P2RY6 TSHZ2 BANK1 IGSF6 NFASC SELENOP KCNK13 ANPEP MPEG1 NKAIN3 LFNG FGD2 CHIT1 LYZ FCGR1A GIMAP8 HFM1 SLC8A1 ACKR3 BST1 DCBLD1 TBC1D10C GPR65 C5AR1 VNN2 TFEC CEBPA ZNF547 CHST15 TOR4A ALOX5 TYMP ST14 STAB1 DSE MYO1G ZNF804A SLC40A1 S1PR3 TYROBP FMO2 MGAT4A ARHGAP30 C3orf52 NCKAP1L CCDC170 ADAP2 RHOU AIF1 KCNK6 RIPK3 SYK CLCN7 F13A1 ADAMTSL5 TMEM37 MS4A4A FGD5 TOX MS4A6A PLAC8 ELMO1 SCGB3A1 PTPRE PECAM1 INPP5D SCART1 ADCY7 FAM107A PLXDC2 TNFAIP6 TP63 RUFY4 ERMN APBB1IP CTNNA2 ABCC3 MMP19 CALHM6 NFAM1 CCL13 VMO1 SIGLEC1 PTPN6 RCSD1 SLX1B LILRB3 CD14 CCL3L3 MRC1 PTPRC GNA15 LRRIQ3 C1orf162 CCL2 ITK KCTD12 LCE2A CSF2RB CYTH4 CD72 ATP8B4 POU2F2 CYBB SLC43A2 SIGLEC10 ITGB2 ZNF621 SLC7A7 CR1 TNFAIP2 SMCO3 TLR4
Column: mmc3.xlsx-DEGs_iCD14_vs_cancer_cells-gene
Caption: differentially expressed genes between melanoma and iCD14 in an unbiased manner (Figure 2E and **Table S2**)  Table S2. Related to Figures 2, 3, and 4 LCM gene expression

Genes (94): ZNF696 TMC4 COMP MSH3 PRRG4 FABP3 BEAN1 UTP14C DKK3 USP30 PLCB3 HTRA4 MISFA LOX THG1L ZNF573 ZACN ETS2 SMO ADAMTS1 SPATA7 CCNF MISO1 TRIM66 ARID3B PIK3R4 PI4K2B TTC5 MEIS1 CD40 ISLR SCNN1D H4C16 ADAMTS10 TAS2R4 CCR7 PBX2 COL8A1 ITIH4 RAB6B GDPD3 BICRAL LRRC37A POMC PLXDC2 TCP11L2 CYP27B1 BCKDHB PACRGL AGBL2 OVGP1 DYNLL2 HBA1 TUBGCP3 ZNF737 UNC119B RASSF6 DTL TTC21A ZSWIM1 SKI IQANK1 FRY MBTD1 HCN3 ZNF740 MFAP5 THNSL2 DRC9 DYNLT2 AGL HBB LURAP1L CNTD1 POGLUT2 UNC5B CRISPLD2 ABHD12B ZNF624 RNF208 ZNF181 PDGFB TFEC EFR3B MRC2 CYB5D1 AKAP11 CCDC8 STOX2 ETFBKMT ZBED4 TCFL5 LZTFL1 COL5A1
Column: mmc3.xlsx-Selected_CD3_genes-gene_gene
Caption: differentially expressed genes between melanoma and iCD14 in an unbiased manner (Figure 2E and **Table S2**)  Table S2. Related to Figures 2, 3, and 4 LCM gene expression

Genes (469): CNP SUMO4 HOPX HINFP CDH6 TMEM120B CD59 CA5A SLC5A5 GARIN1A TSPAN6 PPARGC1A ELN SSTR2 TVP23A GCNT7 ATP5MF-PTCD1 EBNA1BP2 KCNK5 CACNA1F FTCD PRR22 MGST3 FAM9C C12orf60 CCDC110 RNF41 WIPF3 SELE LRTOMT ENPP6 TMEM156 HBG2 LY6K PAGE2 KBTBD12 PLPPR1 TGFB3 TBC1D3B ZNF17 ULBP2 ARHGEF15 BSG HACD3 RBAK-RBAKDN ZNF280A COMP TFAP4 PITX2 PIM2 C1QTNF12 ZNF879 NBPF19 GALNT6 DRD4 NOSTRIN PHLPP1 DNAJB1 HPGDS ZNF665 DACT3 KREMEN2 CMKLR2 L1TD1 ZNF404 PCNX2 EPB41L4A PPP2R1B NPIPB5 CCDC175 SLC26A8 ZNF366 SPIN2A MEDAG H1-0 UPF2 PCSK7 GNAZ MRC2 LBX2 PTTG1IP KIF3A VSTM4 MYH3 ARX CCDC40 ABCC10 BNIP3 ZYG11A RAP1GAP2 TERB1 UNC79 PRAC2 RPA4 MT-CYB CRTAM DGKH ANXA5 CPT1A RAD9A IGLL5 ELMOD1 TRAPPC2 SLC24A5 DSEL CLNK P2RY10 KLRD1 DAPK2 SCD DLX4 LRRIQ3 GSTO1 DLEU7 ZNF737 FDXACB1 EVPL LRRC40 ENPP5 ARMC2 ELF2 MFAP5 FAM229B SRRM3 CIB2 ICAM5 GPD1L DPPA4 FAM9B CCDC141 ADSL ENO1 VASH2 DPF1 PARM1 NXPE3 NIPSNAP1 LRPAP1 AKR1E2 CYTIP TMEM213 AKNA CFAP61 STOX2 LRCOL1 BPHL ITGB3 MAPK3 ALDH2 HSH2D PDE6A PDE9A TNFRSF13B ITGA2B KIAA1328 EYS TSPAN19 TPM1 FUT1 LCE2A SOSTDC1 WNT2B ZNF793 NSG1 TMEM170B LHX2 PHACTR4 ZNF253 POU5F1 TMEM130 MYT1L IDO2 SLC25A4 MECR MORN3 OMD SCUBE1 KCNK6 ZNF556 TSGA13 LGALS3BP SYNPO2 CNPY2 TECPR1 C6orf52 DHDH RCSD1 UPB1 TNNI3 COL1A1 RNF213 ADA2 AMN1 OR7C1 PRR19 LY75 WNT7B STARD9 SH3BP2 ZNF30 DNAAF11 SPINK9 FOXO4 GABPB2 ACKR1 CCR4 STK26 LHX1 GSDMA SLC6A4 ZNF274 TMC5 RANBP3 MRPL3 A2ML1 SLC36A2 ARGLU1 CCL5 ZNF667 APOD PTGES PMEL SERP2 KLHL25 MAGEA9 LYZ GJC3 ASAH1 SIDT1 CNKSR1 SLC39A4 CCDC158 LYPD3 TNFRSF13C ERVFRD-1 RNF222 SAGE1 FAM110D ZNF83 GATA4 ZNF90 ADGRL4 EFCAB11 ALDOA B4GAT1 GFRA3 RADX TMEM98 HMG20B TP53TG3 SMCO3 WDR72 ATP1B4 CST2 COL8A1 H2AZ1 SAG KIF24 TSPAN18 SMPDL3B LIPG COLEC11 KLF15 ARG2 NLE1 CNN1 KRABD1 VSIG1 FAM221B ZNF726 THRB C5AR2 SPEG ELSPBP1 LZTS3 VSIG10L AGO3 ANKRD12 COX7B MT-ND4 PPIL6 GSTP1 EEF1E1 ATP6V0A4 GSTM3 CRIP1 BCL2L14 FLOT1 TEKT5 MYH7B STMN1 FGF22 ZNF530 NAA11 ZNF345 INSC SPOCD1 TRIM72 CSTB PSMB4 UBB RAD9B DEGS2 PANK1 MEGF10 RAB40A MAP1LC3C PAX8 MYBPHL CXCL8 TMEM14A ICAM4 RASL10B IKZF3 NR5A2 NPIPB4 ZFR2 CCR2 ZNF48 HHATL DAND5 CDHR4 TUBB4A NTNG1 COL6A3 INHBA FOSB CHDH ZNF630 SH2D3A RIBC2 ZNF287 NOS1AP PCSK1 TIPE1 ZNF829 TXK DCUN1D2 EPHA10 PER2 CCDC69 GLCCI1 HOXB7 LIPH SCN7A TMPRSS3 CFLAR NPM2 MAPK13 MS4A10 ZC3H12D LGALS3 SLC13A5 TLR10 RHOH SVOP SNX22 FLT3LG AMD1 KRT15 ZNF215 SLC4A1 DCTN5 HSPB1 ITGA11 PCDHGA11 FEM1A C16orf54 COL10A1 CCDC121 ADAMTSL3 MATK C17orf100 ECHDC3 KCNMB4 VPS37D CNBD2 GATA3 MROH7 MLANA CCND1 TTC39A SKA1 ITGAX HOXB8 FBXW7 GFAP ST18 POU2AF1 TNFRSF25 MIF FAM180B CD2 ZNF57 BST1 ZNF454 SPMIP4 DDO ZFAND4 SPTA1 CIMIP2C MARCKSL1 ATP1A3 SH2D4A REP15 GALNT18 GAPDH CR2 HSPA1A RTN2 CRISPLD2 DUOX1 LYPD6 ANGPTL6 TFPI MOGAT3 FRMPD1 HMCN2 CYTH1 MRPS23 CD63 ZNF774 DNAJC5B COX7B2 ZNF100 MPZL3 NAPB ASB4 EXPH5 TMEM17 ST8SIA6 TSPAN1 DUSP1 AIPL1 ITPRIPL1 CRB1 PTK6 GAS2 RGS10 TNFRSF17 FOXP2 MPP7 GDPD3 GPR146 ACSL6 PDE4C SPMIP6 MAB21L3 ALDH8A1 FZD9 PSMA7 ZNF8 COLEC12 DNAJC6 NHLRC1 OGDHL SYCE3 SLC16A8 GSG1L SFRP5 SLC15A1 CYP2J2 IL12RB2 PIWIL1 C3orf52 ZNF221 GSDMB HEATR3 PDSS2
Column: mmc3.xlsx-DEGs_iCD14_vs_sCD14-symb
Caption: differentially expressed genes between melanoma and iCD14 in an unbiased manner (Figure 2E and **Table S2**)  Table S2. Related to Figures 2, 3, and 4 LCM gene expression

Paper: PMC9133468
